Source: Rummagene, which extracts columns of genes from supplementary tables. Genes are given as human symbols even where the study used another organism, and not in the table's order.

Genes (12): HLF, ZBTB16, SOX21, POU3F1, SOX5, EGR3, ETV7, POU2F3, HCLS1, ID4, HOPX, MNDA
Column: 12864_2015_Article_1671.nxml--Gene_Symbol
Caption: In contrast, 2,992 correlated negatively refering to upregulation in HaCaT (Additional file 9: Table S**6**)  Ten most negatively correlated genes with PC3. Table is a subset of negatively correlated genes with PC3, and the thick mark indicates if the gene codes polyA+ RNA binding protein (for full data, see Additional file 9: Table S6)PRPF8APOL6CCDC15TTF1ZC3H11ANUCKS1PCBP2H2AFVRBBP7HMGN2

Genes (10): TTF1, H2AZ2, ZC3H11A, CCDC15, PRPF8, PCBP2, RBBP7, HMGN2, NUCKS1, APOL6
Column: 12864_2015_Article_1671.nxml--Gene_symbol

Genes (206): THEM5, DSC1, CD53, HPGD, LNX1, IL33, MYH14, COXFA4L3, CD4, FCER1G, LCE6A, LCE1F, WNT16, LCE1D, CD3D, FLG, C1orf162, DIO2, LSP1, PCSK2, LUM, PYDC1, AQP1, CD74, LYPD2, LIPM, CES4A, COL1A2, ANXA9, CYP4B1, CD207, CRIP1, APCDD1, IGFBP5, GSTA3, GBP2, COL6A2, HLF, KRT2, JAML, CCL14, PLP1, GIMAP7, DPT, CALML5, KRT10, TGM5, CD52, BTC, CYP26B1, MUC15, F13A1, CHI3L1, PLA2G2F, LCE2B, LAMB4, SLA, CCL13, LCE1B, CYTIP, ARG1, CASP14, LIPN, SFRP2, PTGS1, FCER1A, CHL1, CDHR1, ACKR1, COL14A1, EPHB6, TYROBP, CYP4F12, FBLN2, AADAC, LYZ, HAL, AZGP1, MARCHF3, SOX21, ACER1, AADACL2, CCL27, ETV7, TNNC1, FABP7, APOC2, ACP3, PRKCB, HCLS1, C14orf132, RNASE1, DCT, LCE1A, ENDOU, HSD11B1, TNFRSF19, COL6A3, PTPRC, KRT1, SLC46A2, COL3A1, ADH1B, COL21A1, HPGDS, GAS1, HLA-DRB5, CTSG, KPLCE, GATM, GAS7, RASGRP1, IL37, ZBTB7C, TPPP3, ATP13A4, DLG2, FLG2, FMO1, LY86, SLURP1, CD1E, LCE2C, CCL19, HBA1, LCE1E, POU3F1, FOLR2, ZBTB16, C1S, CST6, LCE1C, UGT3A2, DGAT2, FCGBP, C1QA, GMFG, SPARCL1, SERPINA12, CSF1R, MT4, MFAP4, PTGDS, EGR3, NTRK2, RDH12, PTGER3, ID4, APOD, LGALS2, DEGS2, MSMB, ALOX12B, PDGFRA, FCGR2C, BSPRY, ATP2C2, KPRP, LCE2D, COL6A1, EPHX3, GPLD1, MAB21L4, TPRG1, CLCA4, DCN, ASPRV1, CHP2, CTSH, HBB, RNASE6, SLC15A1, BPIFC, TGM3, DAPL1, A2M, MNDA, CRABP1, C5orf46, KRT77, MGP, CD1C, MS4A6A, SNTB1, POU2F3, HOPX, CCDC3, TMEM176B, SOX5, PSAPL1, ABHD12B, KCNK7, LCE2A, HLA-DQA1, BGN, KLK1, LCE5A, WNT4, ANKRD35, IL16, TNNC2, LAPTM5, SLC16A10, HCST, WFDC12, SMPD3
Column: 12864_2015_1671_MOESM11_ESM.xlsx-PC1_positive_loading-Local_Gene_ID

Genes (94): IFNK, SPINK6, FBXL2, PTGS2, ARG2, S100A2, KCNJ15, FBXO16, IL1B, KRT18, NETO2, SPRR3, KRT6B, TNFSF9, TFPI2, TREM2, FADS2, TSPAN1, NEFL, SAA2-SAA4, KRT16, TNFRSF12A, KRTAP19-1, ARTN, S100A9, ZBED2, CXCL8, CSF2, THBS1, KRT6A, SLC2A9, UPP1, HEPHL1, IL1A, PRR9, PFN2, MYBPHL, MMP10, SERPINE2, MTFP1, SAA1, CXCL1, PTHLH, UAP1, PHLDA1, RHCG, SCG5, SH2D5, RTTN, G0S2, CAMK2N1, ISG15, CYP27B1, CD274, MGST1, LAMC2, COL8A1, RAET1G, FBN2, CLDN7, STARD4, IGF2BP3, SERPINE1, SATL1, IFI6, KRT8, OCIAD2, INHBA, ULBP2, ALDH1A3, ANXA3, KRT75, HMGA2, WNT7A, MLLT11, PLPPR5, MISP, SLC7A5, IGFL1, LIPG, FST, PCSK9, KRT3, MMP1, KRT7, DKK1, AMIGO2, PNLIPRP3, NT5E, IL24, KRT34, GSDME, MAPK12, EPGN
Column: 12864_2015_1671_MOESM11_ESM.xlsx-PC1_negative_loading-Local_Gene_ID

Genes (134): IGFL3, S100B, VAMP5, MT1M, PKMYT1, COX7A1, HENMT1, SERPINE2, FHL1, FABP7, POLA2, BCL2A1, VEGFC, SFXN2, FCRLA, VIM, SARS2, EIF1AY, SPRR2A, TMEM98, RSAD1, TYRP1, NAV2, SPESP1, RPS4Y1, PRICKLE1, GPX3, APBB1, KIF15, UBASH3B, NCAPG, PMP22, FLRT2, SACS, SRPX, RAD54L, EPB41L3, CAPN12, ATAD5, HERC6, PLA2G4A, CCNE2, PIAS2, THY1, CEP128, MTFR2, XYLT1, TYR, PMEL, SLC16A9, GALNT14, GPX7, SUV39H1, FBN1, RBP1, NAV3, KRABD3, RASL11B, MFGE8, OLFML3, FAM111B, PON3, MRGPRX3, MCUB, BASP1, CDIP1, CFAP251, THBS2, SDC2, PSG4, TENM2, MTMR1, MMP9, PDPN, LMCD1, HCN1, LANCL3, CA12, OAS3, TSPAN7, IL1R2, TMSB15B, GNG11, FEZ1, CHAF1B, UCHL1, DCT, KIF4A, ADA, WWC2, AOX1, CSRNP3, ERCC6L, EID2, EMP3, NCKAP5, FAM161B, JAM3, TSPAN4, HEG1, ESPL1, SLC39A8, WIPF1, ITM2A, MLANA, FPGT, IL24, LTBP1, NUDT11, ZNF300, APOD, RFTN1, ERI1, B3GALNT1, XYLB, CLCA2, EXO1, KRABD1, CCN6, ZC3H12C, MX2, MGST1, ANXA6, CALML3, PDCD1LG2, GLYCTK, SERPING1, GPSM2, MAP1B, FGFR1, DSCC1, TP53AIP1, MARK1, C2CD2
Column: 12864_2015_1671_MOESM11_ESM.xlsx-PC2_positive_loading-Local_Gene_ID

Genes (97): FGD3, PHGR1, SCNN1G, LEMD1, PRSS22, FOLR1, TCHH, EDN2, NEURL3, SECTM1, KRT4, TMPRSS4, TCN1, H2AC25, GGT1, RHOV, PLA2G2A, IGFBP3, EDAR, RAB26, PROC, PRODH, ELF3, S100P, CRIP3, CLDN4, PRSS36, SLC27A2, PPP2R2B, THEM6, MTUS2, PRR15L, GKN1, FOXA1, STRA6, UPK2, DSG4, ANXA9, FBP1, FYB1, MDK, DBP, SCGB1A1, KRT7, LUZP2, PRICKLE4, ALPP, MUC4, ATP6V1B1, ALDH3A1, ZNF488, ALPG, PPARG, CRIP1, SEMA3A, CLIP2, CTSH, MUC1, EEF1A2, RHOBTB3, CLDN8, ACAP1, MKRN3, GPRC5A, BAMBI, MPPED1, PSCA, LCE1E, ATP6V0D2, CLDN7, OLFM4, OLR1, ACSM3, NLRP2, KRT81, MMP13, CD70, PSG5, FOXQ1, DUSP28, KRT19, POU2AF3, KRT13, VTCN1, TMC4, CYP4F3, HRK, SNCG, ID4, SIX1, UPK3BL1, PLAAT2, DUSP10, ABO, CAMK2A, H3C10, MUC16
Column: 12864_2015_1671_MOESM11_ESM.xlsx-PC2_negative_loading-Local_Gene_ID

Genes (159): LCE3D, SERPING1, SLC10A6, ARHGEF9, CPQ, GNAI1, EIF4EBP3, LCE1C, SPRR2E, LCP1, DUSP1, LY96, MME, EMP3, KLF4, KRT31, ARSD, RNASE7, GSTM1, GLIPR1, NNMT, IFNK, IL36G, TMSB15B, KRT34, IL36RN, A2ML1, THBS2, GK, SBSN, MTSS1, MAP2, RAI14, HEPHL1, TMEM98, MGLL, CAMK2D, CCL27, GAST, FKBP5, WFDC5, PMP22, TNFAIP3, HOPX, SPRR2D, FAP, ITM2A, CYP1A1, CIART, SLC6A15, MCTP1, SRGN, SNCA, PNLIPRP3, G0S2, CRCT1, MUCL1, CRYAB, TMEM92, SATL1, PTPRM, ZNF682, GDPD2, TP53AIP1, SFRP1, SYNE1, CWH43, PDZK1IP1, LY6D, INPP5D, CARD18, IL13RA2, MAP1B, CCL20, SPRR1A, CIMAP3, RBP1, SPINK7, WFDC12, FYN, C5orf46, ZNF750, MYLK, IGFL2, CPNE8, MT1G, KLF11, MGST1, SPRR3, ANXA6, TMEM38B, HSPA4L, NPAS2, MMP3, IFI27, PHYHD1, SGK1, KRABD1, ALOX15B, WIPI1, KRT33B, C5orf63, COX7A1, KRTDAP, CPA4, CA12, POSTN, BASP1, KRTAP19-1, CHST2, FHL1, RBP7, RSAD2, TREM2, PI3, PRR9, EREG, IL1A, RRAD, SELENOM, LCE6A, CSF2, NSG1, CLCA2, FAM25A, SPRR1B, COXFA4L2, GADD45G, CDH16, S100A8, KRT75, RHCG, KLHDC8B, VIM, NTM, QPCT, IGFL3, LNX1, CHAC1, VWA5A, LCE3E, SPRR4, VCAN, IL24, SACK1C, ATOSB, MT1H, EPGN, SLC28A3, GSTM2, IL38, OSBPL6, CFAP45, SPINK6, SERPINE2, CPEB4, CCN2, KRT23, KPRP
Column: 12864_2015_1671_MOESM11_ESM.xlsx-PC3_positive_loading-Local_Gene_ID

Genes (139): PBX1, PODXL, UPK3B, CRIP1, TSPAN8, BMP4, RTKN2, SCGB1A1, PCSK5, RAD51AP1, MMP13, FOXA1, RAD51, ST6GALNAC1, FBP1, PHLDB1, ABO, TMPRSS4, DAPK2, MATN2, SYT17, UPK2, SUOX, PRR15L, H3C1, RHOBTB3, CLDN8, CYP4F3, POLR2J2, WFDC2, DNM1, AGR2, SYTL2, CCDC15, FABP3, GPX2, UCP2, ELF3, KIF4A, STRA6, TNS3, PHGR1, ACCS, PLA2G2A, KRT81, H1-1, ALPP, KRT4, KRT19, MPPED2, SLC7A7, IDNK, EPB41L1, ACOT11, OLFM4, DYNC2I2, TMT1A, EEF1A2, KIF20A, APOL3, CTSH, GATA2, BRF1, ERP27, ALPG, OSBPL7, H3C2, MUC16, ASB9, EPHB2, OLR1, SCNN1A, H2AC17, NRG4, NECAB3, OLFML2A, SLFN12, MTUS2, LUZP2, SEMA6D, SLC29A3, ATP6V1B1, ID1, PIK3R3, IGFBP3, PSRC1, WNT10A, FGD3, DLGAP5, SLC27A2, RECQL4, TNFAIP2, SCARA3, CDC25C, VTCN1, IGFBP6, SLC52A3, PLCE1, RAB15, PTPRS, BARX2, H4C1, MECOM, CCNF, APCDD1, GBGT1, MDK, SEMA5A, SORCS2, ARL14, BMF, CYP4F12, PLAAT4, NMU, STON1, TNFRSF11B, FOLR1, CBR3, ZNF488, PYROXD2, USP18, UBE2C, PLA2G10, CXCL6, PROC, RTP4, RIBC1, MEIS2, EDAR, H2AC14, GALNT12, PLAAT3, KRT13, PPP2R2B, CCL2, H2BC17, VSIR, MMP15, KLHL13
Column: 12864_2015_1671_MOESM11_ESM.xlsx-PC3_negative_loading-Local_Gene_ID

Paper: PMC4480911
